Gene lists read by software from the paper's tables and supplementary files (Rummagene). Names were converted to human gene symbols, whatever the organism studied; row order is not kept.

Genes (58): ABL1, ADCY10, AHCY, AKT2, ATM, ATR, AURKA, BCL2L1, BMP1, BRAF, BRD4, BTK, CDK4, CNR1, CXCR4, DHFR, DHODH, EGFR, ESR2, ESRRG, EWSR1, FGFR1, FNTA, GLS, GRM2, HDAC9, HMGCR, HTR1B, IGF1R, ITGAV, KDM1A, LRRK2, MAOA, MAP2K7, MAP3K9, MAPK1, MAPT, MBTPS1, METAP2, MTOR, NAE1, NPY1R, PDGFRB, PDPK1, PRKDC, PRRT2, PTGDR, RAD51, SGK1, SPHK1, SRC, SSRP1, STAT3, STAT6, SYK, TOP2A, TTK, TYK2
Column: NIHMS1673285-supplement-1673285_SuppData1.xlsx-Supplementary_Table_2-Unnamed_1
Caption: z-score to select the top 2.5%, we identified 94/4703 (2%) positive hits (Fig. 1f, **Supplementary Data 1**)  High-throughput small-molecule screen identifies compounds that increase NanoBiT SC reporter

Genes (37): ABL1, ADCY10, AHCY, AKT2, ATM, AURKA, BCL2L1, BRAF, BRD4, CNR1, DHFR, DHODH, EWSR1, FGFR1, FYN, GLS, HDAC9, HMGCR, HTR1B, IGF1R, ITGAV, KDM1A, LCK, LRRK2, MAOA, MAP3K9, MBTPS1, MMP12, NAE1, PDPK1, PRKDC, RAD51, SRC, SSRP1, STAT6, TTK, TYK2
Column: NIHMS1673285-supplement-1673285_SourceDataFig1.xlsx-Fig_1h-Unnamed_1

Genes (70): ATP5F1A, ATP5F1B, ATP5F1C, ATP5IF1, ATP5ME, ATP5MG, ATP5PD, ATP5PF, ATP5PO, COX4I1, COX5A, COX5B, COX6A1, COX6B1, COX6C, COX7A2, COX7A2L, COX7C, COXFA4, DMAC2L, MT-ATP6, MT-CO2, MT-CYB, MT-ND1, MT-ND2, MT-ND3, MT-ND5, MT-ND6, NDUFA10, NDUFA12, NDUFA2, NDUFA3, NDUFA5, NDUFA6, NDUFA7, NDUFA8, NDUFA9, NDUFAB1, NDUFB1, NDUFB10, NDUFB3, NDUFB4, NDUFB5, NDUFB6, NDUFB7, NDUFB8, NDUFB9, NDUFC1, NDUFC2, NDUFS1, NDUFS2, NDUFS3, NDUFS4, NDUFS5, NDUFS6, NDUFS7, NDUFS8, NDUFV1, NDUFV3, SDHA, SDHB, SDHC, SDHD, UQCR10, UQCR11, UQCRB, UQCRC1, UQCRC2, UQCRFS1, UQCRH
Column: NIHMS1673285-supplement-1673285_SourceExtDataFig3.xlsx-ED_Fig_3f-Unnamed_1

Genes (7): ACBD5, AGPS, DHRS7B, FAR1, GNPAT, VAPA, VAPB
Column: NIHMS1673285-supplement-1673285_SourceDataFig4.xlsx-Fig_4e-Unnamed_1

Paper: PMC8159895
